Gene lists read by software from the paper's tables and supplementary files (Rummagene). Names were converted to human gene symbols, whatever the organism studied; row order is not kept.

Genes (20): APOE, LPA, THRB, ACLY, FCGRT, NPC1L1, PPARD, MTTP, APOC3, FASN, CETP, PCSK9, PPARA, CYP7A1, APOB, FGF21, HMGCR, LPL, ANGPTL3, LDLR
Column: genes-16-00084.nxml-Table_1-Gene; genes-16-00084.nxml-Table_2-Gene

Genes (5): LPA, APOB, CETP, ANGPTL3, PCSK9
Column: genes-16-00084.nxml-Table_4-Gene

Paper: PMC11764661
